Paper: PMC4881457
Source: Rummagene, which extracts columns of genes from supplementary tables. Genes are given as human symbols even where the study used another organism, and not in the table's order.

Column: ijms-17-00631-s001.xlsx-Table_S1-Unnamed_40
Caption: Click here for additional data file
Genes (125): DAG1, APOB, F13A1, QSOX1, PON1, ORM2, SERPINA1, PI16, C4B, PRG4, GUCA2A, F12, PPBP, SERPINA5, SCGB1A1, APOA4, A2M, ITIH1, VTN, APOE, PZP, EFEMP1, C1S, SERPINA7, BTD, SERPINC1, C8G, SAA2, LRG1, BCHE, HSPG2, FCGBP, FGG, IGFBP3, FGA, C8A, SERPING1, ITIH3, C1QC, IGFALS, IGFBP4, AZGP1, MST1, LTBP2, B2M, MASP2, LPA, HPR, SERPIND1, APOA1, IGFBP2, APOF, C1R, MASP1, LGALS3BP, SLPI, PROS1, FCN2, CLU, AHSG, C8B, CNDP1, PF4, CST3, PLG, RBP4, GP1BA, THBS1, PTGDS, APOC1, KLKB1, HPX, VCAM1, HP, LUM, C2, APOM, CPN2, SERPINA6, PGLYRP2, LYZ, CD59, SAA1, C4BPB, C7, APOC3, AMBP, HGFAC, HBB, AFM, CPN1, PROZ, IGFBP6, FBLN1, APOH, TF, GPX3, SERPINF2, SELENOP, CD14, CFHR1, F5, ITIH2, C4A, CP, C1QB, C9, F11, VWF, SERPINA10, SERPINA4, C1QA, F13B, ADIPOQ, C6, APOA2, CFHR2, C4BPA, ATRN, SAA4, APOC4, LCAT, SERPINF1, GPLD1, AGT

Column: ijms-17-00631-s001.xlsx-Table_S2-Unnamed_42
Caption: Click here for additional data file
Genes (13): CD14, CST3, VTN, GPX3, APOC3, CFHR2, FCN2, LYZ, PZP, TF, CP, SAA2, PI16
